Source: Rummagene, which extracts columns of genes from supplementary tables. Genes are given as human symbols even where the study used another organism, and not in the table's order.

Genes (8): KLK3, MDM2, SMYD3, STUB1, TMPRSS2, USP12, USP14, USP7
Column: DataSheet_1.docx-1-AR-FL
Caption: (protein-bound polysaccharides) have been proven to be the active ingredient in huaier extract ( **Supplementary Table 1**)  Click here for additional data file

Paper: PMC7940541
